Paper: PMC4752802
Source: Rummagene, which extracts columns of genes from supplementary tables. Genes are given as human symbols even where the study used another organism, and not in the table's order.

Column: 40880_2016_Article_82.nxml--Antigen
Caption: are reported in Table 4, and those for nuclear expression are reported in Table **5**  Nuclear expression of the proteins in angiogenic versus non-angiogenic NSCLCsAngiogenic tumoursHIF1VEGFATYMPKDRKDRp34FIHPHD1PHD2PHD3CXCR4EPHB2EPBH3EPHB4SOD1C-FOSEGFFGFBNIP3P53PI3SP1STAT3MEF2DJMYTRAP1GSTCHGA
Genes (31): BCL2 BNIP3 CA9 CASR CHGA CXCR4 DLL4 EGF EGFR EGLN1 EGLN2 EGLN3 EPHB2 EPHB3 EPHB4 FOS HIF1A JMY KDR LONP1 MEF2D NCAM1 PI3 SOD1 SP1 STAT3 SYP TP53 TRAP1 TYMP VEGFA

Column: 40880_2016_Article_82.nxml--Protein
Genes (23): BNIP3 CASR CHGA CXCR4 EGF EGLN1 EGLN2 EGLN3 EPHB2 EPHB4 FOS HIF1A JMY KDR MEF2D PI3 SOD1 SP1 STAT3 TP53 TRAP1 TYMP VEGFA
